Paper: PMC11267522
Source: Rummagene, which extracts columns of genes from supplementary tables. Genes are given as human symbols even where the study used another organism, and not in the table's order.

Column: mmc1.pdf-5-ALPHA; mmc5.pdf-16-ALPHA
Genes (35): CFAP69 MALRD1 PROX1 ZP4 PLB1 PLEK POMZP3 RNASE10 SPINK13 SCAP BMP5 OVGP1 CRISP1 NR1H4 B4GALT1 DKK3 REST UGT1A1 ZP3 APOC1 APOB ERLIN1 CACNA1H GLRA1 SNAI1 LHFPL2 PUS3 PUS7 UGT1A8 PLCB1 APOA4 WEE2 APOE INSIG2 HYAL3

Column: mmc1.pdf-6-chr; mmc5.pdf-17-chr
Genes (5): LRRC37A RPSA KANSL1 CRHR1 MAPT

Column: mmc1.pdf-6-Gene_Symbol; mmc5.pdf-17-Gene_Symbol
Genes (7): RPSA KANSL1 LRRC37A ARL17A LRRC37A2 CRHR1 SPPL2C

Column: mmc1.pdf-8-Gene; mmc5.pdf-19-Gene
Genes (14): SLCO1A2 MAPT C9orf72 KIF5A DUSP10 GFRA2 EIF2AK3 STX6 BIN1 UNC13A APOC1 TMEM106B MOBP PICALM
